Source: Rummagene, which extracts columns of genes from supplementary tables. Genes are given as human symbols even where the study used another organism, and not in the table's order.

Genes (7): BLK, CEL, GCK, INS, KLF11, PAX4, PDX1
Column: IJPH-45-170.nxml--Affected_gene
Caption: date, Online Mendelian Inheritance in Man (OMIM) has listed MODY1-11 based on implicated genes (**Table 1**)  Genetic classification and clinical phenotypes of the MODY subtypesHNF4 alphaGCKHNF1 alpha / TCF1IPF1HNF1 beta / TCF2Neuro D1KLF11CELPAX4INSBLK

Paper: PMC4841871
